Paper: PMC11711411
Gene lists read by software from the paper's tables and supplementary files (Rummagene). Names were converted to human gene symbols, whatever the organism studied; row order is not kept.

Column: 12672_2025_1752_MOESM2_ESM.xlsx-ELGen-Supplementary_Table_S1_The_317_DRGs_which_were_derived_from_previous_studies_and_a_subset_of_gene_sets_collected_from_the_FerrDb_V2_website
Genes (309): WNT9A GAPT HNRNPU RRP1 ACTG2 FLNB PRMT3 SNX10 ACSM5 NKRF NOP16 DBN1 MRPS17 PPM1F PHGDH SMPD4 NDUFC1 OLFM1 MYH9 ACACB DHRS11 UCHL1 NLN MYH10 DSTN GPR88 KICS2 ST6GALNAC3 SLC8A3 ANP32E CIMIP2A DIXDC1 HM13 TGIF1 NDUFS2 NUP43 HNRNPM BHMT2 EGFL6 RPA1 ACTR2 RRM2 UBASH3B IQGAP1 TALDO1 HS6ST2 IL1RAP IQGAP2 CORO2B SIAE ARMC6 RAB37 FAM163B CENPW ACTR3 SMYD2 CENPH DECR1 H4C1 INHBC PNPLA1 SERPINE2 NSUN2 INF2 ACTA2 FAM124A FBXW10B FOXP4 HCAR3 KRT222 GPC1 NXT1 F7 H2AC20 PRC1 TMEM97 GDI1 CAPZB TLN1 ABI2 HNRNPA3 TWIST2 SERPINE3 RFWD3 APBA1 LMOD1 KRT83 CYFIP1 SQSTM1 PGLYRP4 LYPD3 DDIT4 GDPD3 PDZK1 ATAD3A DPP7 RPN1 LPCAT3 EMILIN3 BRK1 C16orf96 ZHX2 AFF2 MROH2B ANTXR2 ACTA1 LIPH DNMT1 SEC14L6 AEN KIF18A HSPB7 ACTC1 KCTD19 CNOT1 UGDH GRAMD1A CTLA4 STK32C SLC52A2 STMN3 CCDC158 MAS1L SRRM5 HNRNPH1 NSMF SLC6A1 AK5 TAGLN IPO4 FAM186B DHX9 SAMM50 ITGB8 IPO7 ASB9 CD79A NECAB2 NOB1 MMD2 TSACC TTLL2 SEMA3D SLC3A2 AKAP14 CCT6A PML ENGASE DCN POU4F1 CHST4 CENPI NUTF2 STMN4 SLC35G2 CDC25B KCNMB2 TARDBP RETNLB AMPD1 KLHL10 CHD4 LRPPRC IFI44 PLEKHO1 RNH1 GCN1 PDE5A LSM7 EPAS1 SPART OBP2A ACTBL2 YARS1 SQLE PF4 CXCL13 PELI2 FANCI HSP90AB1 SYT5 GTF2I ATF4 SLCO1C1 BACH2 RRP12 PFDN2 DTNB RPS21 PDLIM1 AAAS WFDC1 CNOT12 WASF2 GPR15 SART3 RNF32 ZEB1 ART1 ZNF280A MYPN AGXT2 CPM RPL36A PROX1 KLF1 TKT NTN1 POLR1D ACTG1 SH2D2A SLC25A23 HS3ST3A1 POLE2 AQP6 PGD CCL8 SCN2B ACTB SND1 RUVBL2 G6PD DDN LRRC7 PRKG2 CD2AP FMO3 FLNA LAX1 NCAPH SPATA21 H3C2 CES3 RAB9B CHCHD3 MPZ NDUFA10 SPHKAP CD200R1 ZNF697 SERPINA4 MYL6 SLC7A11 TMPRSS3 SLC39A5 CDT1 TCEA3 KIF7 SAFB2 STRAP ATXN10 FAM219B FOSB FAM186A NDUFA11 URB2 TNFSF10 FBXW12 FANCG CLIC5 RAC1 CGREF1 IL2 WFDC3 POLR1B LIX1 H2AC4 MAP2 JDP2 SKA1 PKIB ASB6 TNFRSF17 TMEM41A BOP1 TRIP6 SLC46A3 STK3 SLC2A3 EBI3 RUFY1 ADAMTSL3 EVI2B SLC2A1 TNXB SULF1 GYS1 CHRNA5 P4HA3 IGSF9 HCN1 ACTN4 CCNE1 PLSCR4 NCKAP1 OXSM NUBPL MSX1 REG3A DCAF13 NDUFS1 XPOT ZNF160 H3C6 PRDX1 GINS1 CLDN18 SCN11A PCBP2
